Paper: PMC5604437
Source: Rummagene, which extracts columns of genes from supplementary tables. Genes are given as human symbols even where the study used another organism, and not in the table's order.

Column: jcav08p2876.nxml--Unnamed_0; jcav08p2876.nxml--Gene
Caption: genes, however, no associations between MI and SNPs in the genes were found, Table **5**  Effect of SNP genotype on the methylation of genesCLOCKBMAL1CRY1PER1PER2
Genes (5): BMAL1 CLOCK CRY1 PER2 PER1
